Gene lists read by software from the paper's tables and supplementary files (Rummagene). Names were converted to human gene symbols, whatever the organism studied; row order is not kept.

Genes (5): C6, C4A, C7, C3, C5
Column: pone.0123583.s003.xlsx-Munka1-Unnamed_26
Caption: were normalized to GAPDH expression (S2A and S2B Fig; for raw data see Supporting Information—**S1 Raw data**)  Raw data of densitometric analysis of Western-blot experiments.Quantification of bands referring to the detected proteins was performed with ImageJ.(XLSX)  Click here for additional data file

Paper: PMC4404259
